Source: Rummagene, which extracts columns of genes from supplementary tables. Genes are given as human symbols even where the study used another organism, and not in the table's order.

Genes (25): FOS, BAX, PCNA, CDKN1A, HSPA1A, GADD45A, GSTP1, MAPK3, ABCC2, CDKN2A, EGR1, NQO1, JUN, AFP, MYC, DDIT3, ESR1, MAPK1, TP53, BCL2, VEGFA, AS3MT, ABCC1, HMOX1, CCND1
Column: 1755-8794-1-48.nxml--Gene
Caption: The top 25 genes with curated arsenic interactions included several transcription factors (JUN, MYC, TP5**3**)  Most frequently curated arsenic-interacting genesHMOX1BCL2JUNABCC2MAPK1MAPK3ABCC1CCND1CDKN2AAS3MTMYCVEGFAGADD45ANQO1TP53AFPCDKN1AGSTP1HSPA1AEGR1ESR1PCNADDIT3FOSBAX

Paper: PMC2576347
